Paper: PMC8315279
Source: Rummagene, which extracts columns of genes from supplementary tables. Genes are given as human symbols even where the study used another organism, and not in the table's order.

Column: Data_Sheet_1.docx-0-Table_S1_Genes_included_in_PV1
Caption: al., 2010; Vaché et al., 2012; Webb et al., 2012; Braun et al., 2013; **Supplementary Table 1**  Click here for additional data file
Genes (13): BBS1 AIPL1 C1QTNF5 BBS2 ADAMTS18 ARL6 PCARE ABCA4 ARL2BP CFAP410 BEST1 ADAM9 CFAP418

Column: Data_Sheet_1.docx-0-Table_S1_Genes_included_in_PV1_1
Caption: al., 2010; Vaché et al., 2012; Webb et al., 2012; Braun et al., 2013; **Supplementary Table 1**  Click here for additional data file
Genes (13): CNGA3 CABP4 CA4 CDH3 CHM CDHR1 CERKL CNGA1 CNGB1 CLRN1 CACNA1F CACNA2D4 CEP290

Column: Data_Sheet_1.docx-0-Table_S1_Genes_included_in_PV1_2
Caption: al., 2010; Vaché et al., 2012; Webb et al., 2012; Braun et al., 2013; **Supplementary Table 1**  Click here for additional data file
Genes (13): DTHD1 ELOVL4 FLVCR1 FSCN2 EFEMP1 CNNM4 CRX CRB1 DHDDS EYS DRAM2 CNGB3 FAM161A

Column: Data_Sheet_1.docx-0-Table_S1_Genes_included_in_PV1_3
Caption: al., 2010; Vaché et al., 2012; Webb et al., 2012; Braun et al., 2013; **Supplementary Table 1**  Click here for additional data file
Genes (13): IMPG1 GUCA1A KCNV2 KCNJ13 IDH3B GUCA1B HK1 IMPG2 GNAT2 GUCY2D IMPDH1 GDF6 IQCB1

Column: Data_Sheet_1.docx-0-Table_S1_Genes_included_in_PV1_4; Data_Sheet_1.docx-0-Table_S1_Genes_included_in_PV1_5
Caption: al., 2010; Vaché et al., 2012; Webb et al., 2012; Braun et al., 2013; **Supplementary Table 1**  Click here for additional data file
Genes (13): NEK2 MERTK KLHL7 LCA5 NR2E3 MAK NEUROD1 KIZ NMNAT1 MVK OFD1 LRAT NRL

Column: Data_Sheet_1.docx-0-Table_S1_Genes_included_in_PV1_6
Caption: al., 2010; Vaché et al., 2012; Webb et al., 2012; Braun et al., 2013; **Supplementary Table 1**  Click here for additional data file
Genes (13): PDE6C PRCD OTX2 PITPNM3 PROM1 PDE6G PDE6H POC1B PDE6B PRPF31 PRPF4 PDE6A PRPF3

Column: Data_Sheet_1.docx-0-Table_S1_Genes_included_in_PV1_7
Caption: al., 2010; Vaché et al., 2012; Webb et al., 2012; Braun et al., 2013; **Supplementary Table 1**  Click here for additional data file
Genes (13): RD3 RGS9BP RDH5 PRPF8 RGR PRPH2 RDH12 RAX2 RGS9 RBP4 RBP3 PRPF6 RAB28

Column: Data_Sheet_1.docx-0-Table_S1_Genes_included_in_PV1_8
Caption: al., 2010; Vaché et al., 2012; Webb et al., 2012; Braun et al., 2013; **Supplementary Table 1**  Click here for additional data file
Genes (13): RP1 RP9 RHO RP2 RIMS1 RP1L1 RPGRIP1 RLBP1 RPE65 ROM1 SEMA4A RPGR SAG

Column: Data_Sheet_1.docx-0-Table_S1_Genes_included_in_PV1_9
Caption: al., 2010; Vaché et al., 2012; Webb et al., 2012; Braun et al., 2013; **Supplementary Table 1**  Click here for additional data file
Genes (13): UNC119 ZNF408 USH2A TIMP3 SPATA7 TOPORS TTC8 USH1C SLC7A14 TTLL5 SNRNP200 TULP1 ZNF513

Column: Data_Sheet_1.docx-1-Table_S2_Genes_included_in_PV2
Caption: al., 2010; Vaché et al., 2012; Webb et al., 2012; Braun et al., 2013; **Supplementary Table 1**  Click here for additional data file
Genes (19): CACNA2D4 ARL2BP ADAMTS18 CA4 ADAM9 AIPL1 CACNA1F C1QTNF5 CFAP410 BBS2 PCARE BEST1 ABCA4 ARL3 ARL6 BBS1 CFAP418 CABP4 CDH3

Column: Data_Sheet_1.docx-1-Table_S2_Genes_included_in_PV2_1
Caption: al., 2010; Vaché et al., 2012; Webb et al., 2012; Braun et al., 2013; **Supplementary Table 1**  Click here for additional data file
Genes (19): CEP290 CDHR1 ELOVL4 DRAM2 DHDDS CRX CTNNA1 MECOM CRB1 CNNM4 CNGA1 CNGB3 CHM CNGA3 GDF6 FAM161A CERKL CNGB1 EYS

Column: Data_Sheet_1.docx-1-Table_S2_Genes_included_in_PV2_2
Caption: al., 2010; Vaché et al., 2012; Webb et al., 2012; Braun et al., 2013; **Supplementary Table 1**  Click here for additional data file
Genes (19): KLHL7 KCNV2 HK1 GUCY2D IMPG2 IFT172 LRAT KCNJ13 KIAA1549 IMPG1 GUCA1A IQCB1 LCA5 IMPDH1 IDH3B GUCA1B GNAT2 IFT140 KIZ

Column: Data_Sheet_1.docx-1-Table_S2_Genes_included_in_PV2_3
Caption: al., 2010; Vaché et al., 2012; Webb et al., 2012; Braun et al., 2013; **Supplementary Table 1**  Click here for additional data file
Genes (19): PRCD NEK2 MFSD8 NMNAT1 PDE6H OFD1 PDE6A PRPF3 MERTK PROM1 MAK NR2E3 NRL POC1B OTX2 PDE6C PDE6B PITPNM3 PDE6G

Column: Data_Sheet_1.docx-1-Table_S2_Genes_included_in_PV2_4
Caption: al., 2010; Vaché et al., 2012; Webb et al., 2012; Braun et al., 2013; **Supplementary Table 1**  Click here for additional data file
Genes (19): ROM1 PRPF31 REEP6 RAX2 PRPH2 RDH5 RBP3 RP1 RGR RAB28 PRPF4 RIMS1 PRPF6 PRPF8 RDH12 RHO RLBP1 RBP4 RD3

Column: Data_Sheet_1.docx-1-Table_S2_Genes_included_in_PV2_5
Caption: al., 2010; Vaché et al., 2012; Webb et al., 2012; Braun et al., 2013; **Supplementary Table 1**  Click here for additional data file
Genes (19): RPGR SNRNP200 RPGRIP1 USH2A SAG ZNF513 TULP1 SAMD11 TTC8 SLC7A14 SEMA4A TTLL5 TOPORS RP1L1 ZNF408 RPE65 SPATA7 UNC119 RP2

Column: fcell-09-645600.nxml--Gene
Genes (19): CRB1 CNGA3 RPGR PCARE CNGB1 POC1B PDE6B GUCY2D CEP290 OTX2 GUCA1A PRPH2 RPGRIP1 ABCA4 USH2A PROM1 RHO EYS PDE6A
